Paper: PMC5360561
Gene lists read by software from the paper's tables and supplementary files (Rummagene). Names were converted to human gene symbols, whatever the organism studied; row order is not kept.

Column: v1.xml-Table_2-Approach_Study_Reference
Genes (23): FANCD2, NOTCH3, ATR, NOTCH2, ARID2, CDKN2A, KMT2C, PIK3CG, HRAS, NOTCH1, KMT2D, NOTCH4, BRAF, BLM, CREBBP, TET2, EZH2, KMT2A, FAT1, TP53, EP300, PIK3CA, ATM

Column: v1.xml-Table_3-Gene
Genes (22): NOTCH3, BRAF, KMT2C, KMT2D, HRAS, NOTCH4, NOTCH1, PIK3CA, CDKN2A, EZH2, FANCD2, CREBBP, ATM, FAT1, ATR, PIK3CG, KMT2A, NOTCH2, TET2, ARID2, TP53, EP300
